Gene lists read by software from the paper's tables and supplementary files (Rummagene). Names were converted to human gene symbols, whatever the organism studied; row order is not kept.

Genes (9): ATP5PF, F10, F11, F2, F3, F5, F7, F8, F9
Column: insects-15-00448.nxml-Table_4-Unnamed_0

Paper: PMC11203544
